Paper: PMC12814772
Source: Rummagene, which extracts columns of genes from supplementary tables. Genes are given as human symbols even where the study used another organism, and not in the table's order.

Column: sp5c00248_si_001.pdf-2-Atom_Type; sp5c00248_si_001.pdf-3-Atom_Type; sp5c00248_si_001.pdf-4-Atom_Type; sp5c00248_si_001.pdf-5-Atom_Type; sp5c00248_si_001.pdf-6-Atom_Type; and 4 more
Genes (5): C2 C3 C4A PSMD1 RLN2
